Gene lists read by software from the paper's tables and supplementary files (Rummagene). Names were converted to human gene symbols, whatever the organism studied; row order is not kept.

Genes (5): FOXP3 GAPDH TLR3 TLR7 TLR8
Column: v1.xml-Table_1-Target

Paper: PMC13606364
